Paper: PMC10081575
Gene lists read by software from the paper's tables and supplementary files (Rummagene). Names were converted to human gene symbols, whatever the organism studied; row order is not kept.

Column: id2c00458_si_003.xlsx-Pablos-Uniprot_ID
Genes (141): TRIR, YAP1, MCM4, NUBPL, FLNC, HDDC3, EPPK1, AHCTF1, LASP1, MCM7, SMC4, ATAD2, TTC4, NCBP3, OAT, SUPT6H, PCM1, LIMA1, ATXN2, KDM2A, TXLNG, GNAI2, ZYX, CLSPN, PSMD4, EEF2, STMN1, HNRNPU, BTAF1, SF3B1, CNBP, SRSF3, NONO, ATF1, FKBP2, ROCK2, ACAP2, EIF3A, FAS, FLNB, RBBP7, NIPA1, FLNA, RALY, ZFR, BUB1B, ACTN4, HMGCL, TAB1, ALDH18A1, LMNA, PSMD8, FYCO1, CDV3, TWF1, PUF60, MAP4, RRBP1, RBMX, SETD2, ALDOA, USP9X, PLEC, PHF5A, SNX6, MYH9, CNN3, MCEE, COX5B, IRS2, DAXX, FUS, ACSL4, SRSF4, ACTB, DDX18, XRCC5, TAF15, PRRC1, WDR33, SRSF2, TPD52L2, SIN3A, PTBP1, ZC3H4, RBBP6, CLN6, NOP56, NIPBL, TMED8, EWSR1, ZIC5, PEG10, FKBP4, APC, CCNA2, HNRNPD, TPR, RABL6, ITPR3, ARPIN, COPRS, PTBP2, TOX4, SF3B2, ANLN, POLR1G, APBB1, APEH, CALD1, RPAP1, HNRNPK, SRP14, NME2, LARP1, CREB1, MDC1, CSTF2, SLC66A1, SPTBN1, SFPQ, LMNB2, PTBP3, KRT8, FAF1, SRSF9, SF3B3, SMC5, SRRM2, RPP40, SEPTIN6, SEPTIN9, VAT1, TRAM1, DDX31, XPO1, ILF2, ARPC4, CCT6A, RBM15, HERC4

Column: id2c00458_si_003.xlsx-Pablos-Gene_Name
Genes (240): EIF4B, LMNB2, HDLBP, SLC9A7, FLNA, ENO1, ZFR, GOLGA2, YAP1, FAF1, POLR1G, MRPS2, LSM14A, RPS21, PRRC2A, XRCC5, VIM, IRS2, TAF15, CREB1, APC, USP19, RBBP7, PPP1R9B, SRP14, SRSF3, RBM15, EPPK1, HNRNPK, HNRNPA1, DMRTA2, CCNA2, TMEM65, DBN1, CAPRIN1, SEPTIN9, PSMD4, LRRC47, HNRNPA0, RBMX, SRRM2, MCM7, MAP4, HSPD1, ZC3H14, STRIP1, RPS6, ACIN1, TSLIG3A, ATL2, AHNAK, CSTF2, CALD1, CCT6A, EIF4G1, NUCLEOLIN, CNN3, RALY, CC2D1A, SF3B3, MYH9, EPM2AIP1, EEF2, EIF4G2, PUF60, RRBP1, POU2F1, TSC22D2, ALDH18A1, EIF4A3, SLC66A1, CFAP36, HNRNPAB, DAXX, NUBPL, GOLGA3, ZFYVE16, R3HDM1, ITPR3, RPAP1, ZKSCAN8, BTAF1, HNRNPA2B1, MAP4K5, SRSF2, LMNA, AHCTF1, ATIC, SRSF4, HMG20A, LASP1, GADD45GIP1, ACTB, SFPQ, PFN1, PRUNE2, TRIR, RABEP1, NONO, TAB1, PHF5A, QARS1, HNRNPD, SLC25A5, HERC4, THRAP3, EIF3A, ARPC4, ATXN2, FKBP2, APEH, FLNB, DDX31, CARHSP1, NIPBL, TNFRSF10B, TCOF1, XPO1, PARP10, EZR, PRP4K, TRAM1, NCBP3, TPD52L2, PRRC2C, DLGAP4, STMN1, APBB1, MCEE, ARHGEF16, TTC4, SF3B2, ILF2, ACAP2, SMC5, SART1, RPL28, MCM4, CCDC167, BUB1B, SRSF9, YBX3, TWF1, ZIC5, PTBP2, FASN, SETD2, DDX18, PTBP1, ATAD2, GNAI2, ACTN4, SF3B1, MDC1, OAT, ROCK2, PTBP3, LARP1, WDR33, FYCO1, LGALS8, CLSPN, SEPTIN6, RABL6, CLN6, KDM2A, PCM1, GNB1, ATP6V1H, RPS20, TMED8, NUP107, HNRNPH3, TPR, COPRS, NOP56, SLC2A13, TXLNG, KRT18, USP9X, LIMA1, ANLN, PNN, VAT1, USP39, COX5B, MAGED2, GOLGB1, DYNC1H1, HMGCL, ALDOA, HNRNPU, CLTB, JPT2, HSPA8, KRT8, SPTBN1, AKAP8L, RPP40, HDDC3, NME2, ATF1, DENND5B, NIPA1, EWSR1, EIF5A, H1-4, ZYX, PEG10, SIN3A, CNBP, MACROH2A1, TUBB4A, CDV3, HSP90AA1, EIF4H, KPNA3, LRRFIP1, PSMD8, PRRC1, ACSL4, PLEC, SUPT6H, GRIPAP1, FAM162B, CCDC86, RBBP6, SMC4, NACA, SNX6, LRRC59, TOX4, RPS3, FKBP4, MTHFD1, ARPIN, ZC3H4, SERBP1, FUS, FLNC

Column: id2c00458_si_003.xlsx-Compiled-Gene_ID
Genes (476): NBEAL2, DENND4C, MDC1, ILF3, TBP, CEP170, CNOT12, APEX2, DSP, XRCC1, ADNP, IQGAP1, NUP107, EIF1B, FUBP1, ECSIT, SPTB, BCKDHB, ATXN2, TAB1, KRT18, AHNAK2, CNDP2, GABPA, PSMD8, USO1, LDHA, MID1, POLR3D, MZT2B, ARPC5, ERC1, GSN, ACAA2, DYNC1LI2, PRPF3, TSN, YAP1, EWSR1, SAFB, CCDC6, STK39, BUB1B, ATF1, ANKHD1, AATF, G6PD, RABL6, ACAP2, MVP, CNN3, PNKD, RELN, DBR1, ZFR, MYH10, ATL3, PLEC, NUP93, PTPRB, RNH1, PCM1, GOLGA3, EEF1A1, ATF6B, PHC1, GPKOW, ACIN1, MAP4K2, DST, PACS1, DTX2, EHBP1L1, ANLN, RPS3, AHNAK, CLPX, GSE1, PRKDC, FLNC, PMPCB, CAST, NCOA1, CLTB, STAT6, LPP, SERPINH1, PML, CC2D1A, TGIF1, SMC5, NDUFS1, TMED8, LIG3, EHBP1, UBA2, FBXL18, SCYL1, TBC1D1, PKN2, SRGAP2, ZKSCAN8, CLN6, TANC1, POP4, PRPF31, MACF1, SNX6, POM121, ERG, HMG20A, HPS5, NDRG3, SART1, EEIG1, ICE1, APBB1, CS, HNRNPDL, NSFL1C, CD2AP, STMN1, SF3B2, MATR3, MCCC1, PBXIP1, SFPQ, SPATS2, FYCO1, PPP1R9A, TROAP, TUBB4A, SNX2, ZMYM2, GOLGB1, AIMP1, KRT6A, RBBP7, PGM1, PPFIBP1, CORO7, CFAP36, CHRD, PTCD3, NAP1L1, MRPL19, CDCA2, RRBP1, BRD2, CDV3, ASF1A, SORBS2, E2F3, SYMPK, SLMAP, MAGED2, FAF1, NRBF2, TOX4, ARHGEF1, ITPR3, UBA1, LSG1, STK25, CD2BP2, PPT1, CKAP4, PRP4K, PRRC1, TRIM28, IGF2R, APLP1, PDLIM1, KIF5B, DSG2, CLSPN, COG6, ACLY, IMMT, TMPO, MYH9, UTRN, SMC4, ATAD2, RBBP8, CCT6A, EP300, DLGAP4, RFC4, LRRC59, PFDN1, ZFYVE16, LCORL, KRT8, TSPYL1, EPS15L1, ZNF280C, HNRNPA1, SP1, TUBB, KIF1B, ARID1A, MYO1C, SPTAN1, ALDOA, SHC1, FSCN1, PALM2AKAP2, STRIP1, GPRC5A, TUBA1B, RBM14, KANSL3, NIPBL, EPM2AIP1, RAB11FIP1, AP1B1, SMG5, PSMD4, TCP1, TOR1AIP1, GADD45GIP1, DHX16, HNRNPA2B1, DDX3X, PAICS, PALLD, CCP110, ROCK2, TRIOBP, MCM7, RPRD2, MALT1, RBMS1, SPTBN1, FUS, ARID3A, RALY, YBX3, LRRC47, TJP2, SAP130, PRUNE2, JUN, RPL29, WIPF2, VARS2, SFN, HSPA1A, CPLX2, PRCC, PCBP1, RAI1, RPAP1, NACA, CDCA5, TEAD1, TNS3, MCM4, GAK, IRS2, DENND5B, WDR33, NPEPL1, UBE2Z, SNCAIP, GAPDH, ARPC4, GSPT2, ZNF579, HDLBP, DBN1, TUBB4B, FLII, LMNA, TIMM44, PLIN3, MAP3K2, LIPE, LASP1, EIF4G1, HSPA4, SP4, HSPD1, NUP155, JUP, ALDH18A1, ZYX, ZEB1, NSRP1, TONSL, BCLAF1, GOLGA4, ADNP2, VIM, BTF3, ZC3H14, AHCTF1, VIPAS39, MET, DHRS4, HNRNPUL1, NCOA6, CNBP, LMO7, FLNB, PNN, PHC2, SDHB, GPR42, ATP6V1H, PLEKHA5, R3HDM1, TWF1, BLTP3A, ZC3H11A, VAT1, NONO, USP39, ZNF787, PCNT, KIAA1217, CALD1, TPI1, PC, PTBP2, FAM120A, CREB1, LRRFIP1, CSTF2, EIF5B, PEG10, NDUFS7, AAK1, RANBP3, KDM2A, DNAJB11, KIF21A, PROX1, GOLGA2, MRPS9, COX5A, GRB14, SRP72, USP5, PDCD6IP, DYNC1LI1, HNRNPD, TCOF1, AKAP12, ACTB, PTBP3, MRPL49, CCAR1, PUF60, GPT2, CARHSP1, QRICH1, CDC37, FLNA, NUP214, CTDP1, ZC3H4, NUP98, DDX18, KRT15, SETD1A, NFATC3, RNF20, RABEP2, PRRC2A, AKAP8L, CEP41, EP400, RBBP6, TTC4, RABEP1, ATPAF1, DAXX, AKAP8, EHMT2, DCP1A, ARB2A, TMEM209, RPS24, KDM3B, RPL28, ATL2, SCRIB, ITCH, TUBB6, CDC5L, ARHGAP17, FGD3, ARHGEF16, HARS2, GART, COPRS, BLVRB, SLC9C2, MSH3, SIPA1, HTATSF1, KPNA3, TSC22D1, SUPT6H, BTAF1, HLA-DPA1, SURF6, CD44, DYNC1H1, MLH1, TRMT61B, RPL27A, ADRM1, LAMA5, LAD1, PKM, TAF15, NKRF, RPS16, TPR, DDX28, HDDC3, ANKRD17, TRIP11, EEF1G, LARP1, PDLIM5, PTBP1, BRD4, DSTN, DAP3, ANKLE1, EVPL, KRT7, KTN1, OPTN, NUP35, GPRIN2, TXLNG, RPA1, PPP1R9B, ENO1, SND1, EIF4G3, CNN2, SRRM2, ZMYM4, CTNNA1, RPP40, POU2F1, VASP, DNM2, CGN, RPS21, BPTF, HNRNPK, CAPRIN1, DNAJC2, NCOA3, GOLGA5, ELAVL1, EIF1, LUZP1, AMOTL1, TJP1, UQCRC1, HNRNPM, NPAT, PHF8, PPL, IKBKG, CCDC167, VWF, NEDD4

Column: id2c00458.nxml--gene
Genes (16): OSBP, KRT8, DDX46, CASC3, CAPNS1, PSMD14, HNRNPA2B1, FUS, SFPQ, LEF1, UBA52, GIPC1, LARP1, DIAPH1, PIGBOS1, NECAP2
